Paper: PMC8207136
Gene lists read by software from the paper's tables and supplementary files (Rummagene). Names were converted to human gene symbols, whatever the organism studied; row order is not kept.

Column: fmolb-08-625731.nxml--Description
Caption: PAAD and monocyte and TAM markers were similar to those in the TIMER analysis (**Table 3**)  Correlations between YAP1 expression and markers of monocytes and macrophages in GEPIA Description Gene markers PAAD STADMonocyteCD115 (CSF1R)TAMCD68IL10M1 macrophageIRF5COX2 (PTGS2)M2 macrophageVSIG4MS4A4A
Genes (6): CD68 VSIG4 IL10 STIM1 MS4A4A IRF5
